Paper: PMC7920725
Gene lists read by software from the paper's tables and supplementary files (Rummagene). Names were converted to human gene symbols, whatever the organism studied; row order is not kept.

Column: ECAM2021-8947304.nxml--Target_gene
Caption: 25 common target genes, namely, AA potential anti-HCC targets, were obtained as shown in **Table 2**  The potential antihepatocarcinoma targets of Artemisia annuaESR1EGFRMYCCCND1EGFPTGS2MMP2MMP9ARFOSSERPINE1MMP3IGF2CCL2IL2IGFBP3METHSPB1ABCB1RB1GSTP1E2F1CYP1A1BIRC5
Genes (24): ABCB1 AR BIRC5 CCL2 CCND1 CYP1A1 E2F1 EGF EGFR ESR1 FOS GSTP1 HSPB1 IGF2 IGFBP3 IL2 MET MMP2 MMP3 MMP9 MYC PTGS2 RB1 SERPINE1
